Paper: PMC12671059
Gene lists read by software from the paper's tables and supplementary files (Rummagene). Names were converted to human gene symbols, whatever the organism studied; row order is not kept.

Column: TACS_A_2589558_SM8652.docx-0-Target
Genes (6): APP MAP1LC3A PARP1 PSEN1 PSEN2 RELN
